Paper: PMC5322870
Source: Rummagene, which extracts columns of genes from supplementary tables. Genes are given as human symbols even where the study used another organism, and not in the table's order.

Column: v1.xml-Table_II-Gene
Genes (5): CCKBR, FAR2, PIK3R3, RPRML, TSNARE1
